Paper: PMC10113009
Source: Rummagene, which extracts columns of genes from supplementary tables. Genes are given as human symbols even where the study used another organism, and not in the table's order.

Column: NIHMS1887315-supplement-2.xlsx-dE9_vs_WT_unstim-ENSEMBL_ID; NIHMS1887315-supplement-2.xlsx-dE9_vs_WT_unstim-name
Genes (15): MYH6 TNNI3 ZNF629 SPNS3 GZMA ESRRB FXYD2 ANTXR2 ACTC1 MYH7 DDIT4 PTCHD1 PREX2 CCR5 LDB3

Column: NIHMS1887315-supplement-2.xlsx-iE9_vs_WT_unstim-ENSEMBL_ID
Genes (234): ACSL5 SORBS2 ARMH1 NSMF STAT4 S1PR1 SPTSSB CD248 RUNX2 ID2 DNTT CTSG CCR1 KLF8 MUC6 PRF1 DAB2 SYNPO2 SULT1A4 JCAD EOMES MYO7B TENT5C L1CAM SLAMF7 NTF3 KCNMB1 SPON1 CHRDL1 DPEP2 KRT72 SIRPG NIPAL2 MAL ALDH1A2 IL18BP SCN9A PTPRD CTTN ID3 DUSP8 PTCHD1 PLEK GBP5 CGREF1 IL17RD KLRD1 ADRB1 HRH1 DAPP1 SIRPA ACTG2 ICOS CXCR3 AFF3 PTGER3 UPK3BL2 IL22RA2 CDH4 HLA-F SOSTDC1 CCR7 P2RY10 CALB1 RFX8 ABI3 APP MTERF2 BEND7 SVEP1 GYPC ICA1 TMEM163 ITGB7 TCF7 HSPG2 ASS1 SP140 STOX2 WWC1 MEGF10 KCND1 CST7 GPRASP1 IL21R ARHGAP24 GOLGA7B NFKBIZ GABRA3 APOBR SLC6A20 GPR162 DHRS2 GNAI1 PLCB2 CD52 LIFR MYO6 JUP PTPN22 PARP15 ACTC1 CCDC88B PDGFC VCAN KIR3DL2 AVIL KIF5C CDHR1 DAB2IP CASP4 DYSF GAS1 IFNGR1 EMID1 RASSF4 FXYD2 KRT73 SETBP1 APOBEC3G SPOCK2 PTPRM CTNNA2 SLC18A2 P3H3 MAGEL2 PNMA3 PTMS ASNS CD28 SELL PPM1H GNGT2 GZMK PTCH2 GZMM SNX20 CD48 RASL10A PTPRN2 LPAR6 SAP25 GAB2 GPR183 EPHB2 GCA NKG7 NKX3-1 HLA-DRB5 SAMD3 CEP128 KANK4 SMAD7 ELOVL2 CD9 ZNF629 CCR4 PI15 GALNT3 RASA3 TCEAL2 CCR8 CRIP2 ZNF683 PTPRU PADI2 CEP70 DOCK5 TMEM255B GAS2 SLC40A1 PIK3R5 H4C8 ADORA2A PDCD1 RGS6 PLEKHF1 WDFY4 GATA6 SLC7A7 TMEM200A GPT2 FCER1G NFIB CCRL2 CTSW GIMAP1-GIMAP5 GNA15 TMEM156 LY9 HPSE H1-2 FSBP SLC6A15 EEF1A2 ZNF618 PTPN3 MME BCAS4 SPNS3 GZMA NEB BIN1 CYTIP SYK HMCN1 GFRA1 CPLX1 ADAMTS4 IFTAP ALOX15 TNXB GPR18 DNAI4 CDK14 CCR2 IL12RB1 SLA2 GREB1L CLEC18B GAS6 DDN SLC8A2 CCR5 REEP1 ARHGAP20 ZFHX3 SIDT1 VEGFA CD7 CD4 RAPH1 POU3F2 RUNDC3A

Column: NIHMS1887315-supplement-2.xlsx-iE9_vs_WT_unstim-name
Genes (234): PDGFC CCR8 GNGT2 BEND7 KRT73 CYTIP GPR162 PLCB2 SLC8A2 PTPRD GNA15 PTMS CD28 KRT72 SLC7A7 APOBR GALNT3 HRH1 SLAMF7 GYPC S1PR1 NCOR2 SPON1 PRF1 EPHB2 ID2 APOBEC3G ZNF629 CD248 TMEM156 GPRASP1 ADORA2A DAPP1 CEP128 GPT2 CD7 SULT1A4 GNAI1 DDN PTCH2 CD4 NKG7 KIR3DL2 SMAD7 PLEK PTPRM PTCHD1 P2RY10 LIFR CTNNA2 CTSG NFKBIZ DOCK5 MAL SPNS3 REEP1 POU3F2 IL18BP ZNF683 RUNDC3A PTPRN2 ARHGAP24 KANK4 ABI3 TCEAL2 CST7 DPEP2 KLRD1 TMEM200A ITGB7 IL22RA2 RFX8 EEF1A2 CALB1 SELL PIK3R5 H4C8 GFRA1 SORBS2 AVIL GAS6 HPSE DAB2 EOMES MYO7B SVEP1 GZMM CGREF1 CXCR3 ACTG2 MTERF2 NSMF KIF5C PLEKHF1 NFIB CDHR1 IFNGR1 SLC6A20 KCND1 ALDH1A2 L1CAM BIN1 SETBP1 ZNF618 STAT4 RUNX2 SNX20 PNMA3 RAPH1 GABRA3 TCF7 MAGEL2 AFF3 PPM1H SPOCK2 HMCN1 GAB2 DNTT ADRB1 JCAD GIMAP1-GIMAP5 ALOX15 ADAMTS4 SP140 PTPN22 CCR5 SLC40A1 NKX3-1 CDH4 ZFHX3 GZMK WWC1 GREB1L ASS1 ID3 CD9 GAS1 RASSF4 PARP15 PDCD1 GPR183 ACTC1 PTPN3 GBP5 CEP70 VCAN SLC18A2 ARMH1 KCNMB1 SIRPA GOLGA7B SYK SLA2 PTGER3 SIRPG IL21R STOX2 NEB SLC6A15 RGS6 CDK14 FXYD2 CASP4 CD48 IL12RB1 DUSP8 VEGFA SYNPO2 DAB2IP CLEC18B LY9 HLA-DRB5 CCR7 CD52 CCR1 MYO6 EMID1 TMEM255B GAS2 TNXB PADI2 HLA-F CHRDL1 CTTN ICOS CPLX1 SAMD3 GATA6 TMEM163 HSPG2 ACSL5 LPAR6 WDFY4 KLF8 CCR4 P3H3 BCAS4 RASA3 DHRS2 JUP SAP25 SOSTDC1 APP IL17RD RASL10A MUC6 CTSW ICA1 ELOVL2 NTF3 NIPAL2 GPR18 GZMA SCN9A MME CCRL2 CRIP2 SIDT1 TENT5C DYSF CCR2 CCDC88B FCER1G ASNS FSBP IFTAP H1-2 SPTSSB GCA PTPRU DNAI4 ARHGAP20 PI15 MEGF10

Column: NIHMS1887315-supplement-2.xlsx-dE9_vs_WT_stim-ENSEMBL_ID; NIHMS1887315-supplement-2.xlsx-dE9_vs_WT_stim-name
Genes (7): CCR8 NOD2 KIR3DL2 TMEM132D PRSS12 APP ODAD2

Column: NIHMS1887315-supplement-2.xlsx-iE9_vs_WT_stim-ENSEMBL_ID
Genes (190): CLDN1 CD52 CGREF1 TCEAL2 ECRG4 NOD2 ADCY5 BCAS4 CPNE5 ABI3 SIRPB1 WT1 REEP2 BBOX1 KLHL4 MORN2 PLEKHF1 FN3K GNAI1 ABCG1 SLIT2 CCRL2 NXPH4 STAT5A ATP9A SERPINE1 IL22RA2 MARCKS GABRA3 PPM1H ADAMTS1 ZDHHC14 GCA ADGRL2 HLA-F CTNNA2 NFIB SIRPG TMEM200A ANK2 CD34 MLC1 APP FGFR1 KCNA6 TLCD4 MME GNG4 HACD1 DNTT AFF3 SP140 ZDHHC11B DHRS2 CCDC87 GNGT2 ITGA2B GPRIN3 LGALS1 LYL1 ADAMTS7 ZNF629 CDKN1A MYO6 GPA33 ADORA2A ODAD2 TRPC6 MYCN CCR8 APOBEC3C BCL2A1 XCL1 IFTAP RAB3IL1 SLAMF7 FOSL2 BEND7 DLL3 LOC102724560 ADCYAP1 FSCN1 ADGRE2 SLCO3A1 GAS6 IL7R HHEX CXCR6 XDH TUBB4A CRIM1 MCEMP1 PACSIN1 HSPG2 ALDH1A2 CD9 EPHB2 GZMK CTBP2 HDAC9 GATA6 HLA-G ARPP21 MAGEL2 CCR1 SHISA2 PLXNC1 TCF7 ID2 PLEK SLAMF8 SP9 MAL SPTSSB RHOU GPT2 PBX1 CDH4 GJB2 KRT1 IFNGR1 TMEM255B WDR31 CPA3 RND3 PRR15 ZNF521 WNT5A ST8SIA1 GAD1 SIPA1L2 WDFY4 PRSS2 PPP1R14C GPRASP1 MAGEA4 RFX8 PTCHD4 TREML2 SLC6A15 SCN9A SLC35D1 MEGF6 TNFSF8 SOSTDC1 GSC EGLN3 HMCN1 TIMP2 KLRD1 STAT1 DOCK5 HPSE AMPH CXCR3 MMP9 PTCHD1 ARHGAP20 KIR3DL2 SMAD7 PTPRM ZNF618 LPAR6 SIDT1 MS4A2 LARGE1 JCAD PTPRD IL12RB1 SCN2A PI15 HPGDS MICAL2 LONRF2 TREX1 NT5E RGS17 ITGB7 SETBP1 SVEP1 ACSL5 HBA2 RGS18 FXYD2 NMT2 COL6A2 NR4A1 SOX13 IQCK PARP15

Column: NIHMS1887315-supplement-2.xlsx-iE9_vs_WT_stim-name
Genes (190): CGREF1 IQCK TCEAL2 SPTSSB SLC6A15 SLAMF8 NMT2 CTNNA2 RFX8 SIDT1 WNT5A GATA6 SLC35D1 DLL3 GPT2 SP9 FGFR1 RND3 NR4A1 DHRS2 SP140 RGS18 RGS17 SLIT2 SCN9A ADGRE2 MAL SOSTDC1 MYCN BBOX1 HDAC9 ADGRL2 MARCKS TRPC6 HBA2 NT5E CTBP2 IL22RA2 HSPG2 GZMK GJB2 ARHGAP20 CCRL2 GNAI1 LGALS1 WDR31 PARP15 COL6A2 SVEP1 ARPP21 DNTT AFF3 CPNE5 TLCD4 ABI3 CRIM1 ZNF521 HMCN1 MME TIMP2 PALM2AKAP2 EGLN3 CLDN1 SOX13 XDH KIR3DL2 ZNF618 ANK2 ADCY5 IL12RB1 IFTAP FSCN1 CXCR6 BCAS4 WDFY4 PLXNC1 WT1 AMPH MAGEA4 LONRF2 CCR1 ATP9A PACSIN1 TMEM200A NFIB ID2 JCAD GNG4 STAT1 KLHL4 GPRASP1 ALDH1A2 MLC1 PI15 PPP1R14C TMEM255B MYO6 ADAMTS7 GAS6 MICAL2 MMP9 MAGEL2 TNFSF8 PTPRM REEP2 BEND7 HPSE PPM1H KLRD1 TREML2 MEGF6 TUBB4A SETBP1 GCA CDKN1A ADAMTS1 PBX1 DOCK5 HHEX CCDC87 IFNGR1 LARGE1 LYL1 CD52 KRT1 SLCO3A1 ABCG1 PRSS2 PTPRD XCL1 SIRPB1 GSC HLA-F SIRPG ECRG4 ODAD2 BCL2A1 GNGT2 LPAR6 FXYD2 ADORA2A CXCR3 PLEKHF1 CCR8 SCN2A GPRIN3 IL7R CD9 HLA-G PLEK CDH4 NXPH4 APP ITGB7 TREX1 STAT5A SIPA1L2 PTCHD1 SLAMF7 FOSL2 GPA33 ZDHHC11B PRR15 CD34 PTCHD4 ADCYAP1 NOD2 APOBEC3C ZDHHC14 ITGA2B SHISA2 MORN2 ACSL5 HACD1 GABRA3 TCF7 RHOU SMAD7 ST8SIA1 HPGDS GAD1 ZNF629 EPHB2 MS4A2 CPA3 KCNA6 FN3K MCEMP1 SERPINE1 RAB3IL1
